Gene lists read by software from the paper's tables and supplementary files (Rummagene). Names were converted to human gene symbols, whatever the organism studied; row order is not kept.

Genes (20): CDK13 CDK2 CDK3 CDK4 CDK5 CDK7 CDK8 CDK9 CDKL1 CDKL2 CDKL3 CDKL5 CHEK1 CHEK2 CIT CLK1 CLK2 CLK3 CLK4 CSF1R
Column: ijsc-17-3-319-supple.pdf-24-Unnamed_2

Genes (22): EPHA4 EPHA5 EPHA6 EPHA7 EPHA8 EPHB1 EPHB2 EPHB3 EPHB4 EPHB6 ERBB2 ERBB3 ERBB4 ERN1 FER FES FGFR1 MAPK1 MAPK15 MAPK3 MAPK7 PTK2
Column: ijsc-17-3-319-supple.pdf-24-Unnamed_3

Genes (23): CDC42BPA CDC42BPB MAP3K10 MAP3K11 MST1 MST1R MTOR MUSK MYLK MYLK2 MYLK4 MYO3A MYO3B NEK1 NEK10 NEK11 NEK2 NEK3 NEK4 STK24 STK26 STK3 STK38L
Column: ijsc-17-3-319-supple.pdf-24-Unnamed_5

Genes (21): PI4KB PIK3CD PIK3CG PIKFYVE PIM1 PIM2 PIM3 PIP4K2B PIP4K2C PIP5K1A PIP5K1C PKMYT1 PKN1 PKN2 PLK1 PLK2 PLK3 PLK4 PRKCD PRKCE PRKCH
Column: ijsc-17-3-319-supple.pdf-24-Unnamed_6

Genes (22): NUAK2 SGK2 SGK3 SIK2 SLK SNRK SRC SRMS SRPK1 SRPK2 SRPK3 STK16 STK33 STK35 STK36 STK39 SYK TAOK1 TAOK2 TAOK3 TBK1 TEC
Column: ijsc-17-3-319-supple.pdf-24-Unnamed_7

Genes (24): AKT1 AKT2 AKT3 ALK ANKK1 AURKA AURKB AURKC AXL BLK BMP2K BMPR1A BMPR1B BMPR2 BMX BRAF BRSK1 BRSK2 BTK BUB1 MAP3K5 MAP3K6 NUAK1 PTK6
Column: ijsc-17-3-319-supple.pdf-25-Unnamed_0

Genes (27): CDC42BPG CSK CSNK1A1 CSNK1A1L CSNK1D CSNK1E CSNK1G1 CSNK1G2 CSNK1G3 CSNK2A1 CSNK2A2 DAPK1 DAPK2 DAPK3 DCLK1 DCLK2 DCLK3 DDR1 DDR2 DMPK DYRK1A DYRK1B DYRK2 EGFR MATK STK17A STK17B
Column: ijsc-17-3-319-supple.pdf-25-Unnamed_1

Genes (18): EIF2AK4 FGFR2 FGFR3 FGFR4 FGR FLT1 FLT3 FLT4 FRK FYN GAK GRK1 GRK2 GRK3 GRK4 GRK7 GSK3A GSK3B
Column: ijsc-17-3-319-supple.pdf-25-Unnamed_2

Genes (28): LIMK1 LIMK2 LRRK2 LTK LYN MAK MAP2K1 MAP2K2 MAP2K3 MAP3K1 MAP3K13 MAP3K15 MAP3K2 MAP3K3 MAP3K4 MAP4K2 MAP4K3 MAP4K4 MAP4K5 MAPKAPK2 MAPKAPK5 MARK1 MARK2 MARK3 MARK4 MAST1 STK10 STK11
Column: ijsc-17-3-319-supple.pdf-25-Unnamed_3

Genes (22): CDK14 CDK15 CDK16 CDK17 CDK18 NEK5 NEK6 NEK7 NEK9 NIM1K NLK OSR1 PAK1 PAK2 PAK3 PAK4 PAK5 PAK6 PDGFRA PDGFRB PDPK1 PHKG1
Column: ijsc-17-3-319-supple.pdf-25-Unnamed_4

Genes (23): DSTYK EIF2AK2 PRKCI PRKCQ PRKD1 PRKD2 PRKD3 PRKG1 PRKG2 PRKX PTK2B RAF1 RET RIOK1 RIOK2 RIOK3 RIPK1 RIPK2 RIPK4 ROCK1 ROCK2 ROS1 SIK3
Column: ijsc-17-3-319-supple.pdf-25-Unnamed_5

Genes (28): KDR NTRK1 NTRK2 NTRK3 PIK3C3 TEK TESK1 TGFBR1 TGFBR2 TIE1 TLK1 TLK2 TNIK TNK1 TNK2 TNNI3K TRPM6 TSSK1B TSSK3 TTK TXK TYK2 TYRO3 ULK1 ULK2 ULK3 VRK2 WEE1
Column: ijsc-17-3-319-supple.pdf-25-Unnamed_6

Genes (12): CAMK1D CAMK1G CAMK2A CAMK2B CAMK2D CAMK2G CAMK4 CAMKK1 CAMKK2 CASK CDK11A CDK11B
Column: ijsc-17-3-319-supple.pdf-26-CAMK1

Genes (13): CHUK CILK1 HCK HIPK1 HIPK2 HIPK3 HIPK4 HUNK IGF1R IKBKB IKBKE INSR MAP4K1
Column: ijsc-17-3-319-supple.pdf-26-HASPIN

Genes (10): MAP2K5 MAP2K6 MAP2K7 MAP3K9 MELK MERTK MET MINK1 MKNK1 MKNK2
Column: ijsc-17-3-319-supple.pdf-26-MEK4

Genes (11): MAP3K19 MAP3K20 STK25 STK32A STK32B STK32C WNK1 WNK2 WNK3 WNK4 ZAP70
Column: ijsc-17-3-319-supple.pdf-26-WEE2

Paper: PMC11361845
